Source: Rummagene, which extracts columns of genes from supplementary tables. Genes are given as human symbols even where the study used another organism, and not in the table's order.

Genes (51): CYP8B1 CYP3A5 CYP4A22 CYP2J2 CYP26C1 CYP2F1 CYP1A2 CYP4F2 CYP4Z1 CYP26A1 CYP7A1 CYP39A1 CYP4F8 CYP2R1 CYP2A13 CYP4V2 CYP3A7 PTGIS CYP24A1 CYP27A1 CYP7B1 CYP1B1 CYP4X1 CYP2C19 CYP11B1 CYP51A1 CYP2C8 CYP27C1 CYP2S1 TBXAS1 CYP2A6 CYP17A1 CYP20A1 CYP4F3 CYP2C9 CYP11B2 CYP2C18 CYP3A4 CYP11A1 CYP4B1 CYP4F22 CYP3A43 CYP2D6 CYP1A1 CYP2B6 CYP2A7 CYP2W1 CYP4F12 CYP4A11 CYP46A1 CYP27B1
Column: 13578_2024_1194_MOESM1_ESM.xlsx-Table_S3-Only_Cytochrome_P-450_Enzyme_System

Genes (53): OSBPL6 CGA OSBPL2 RAN STAR INSIG2 AMACR BAAT FDFT1 ELOVL6 HMGCS1 FAXDC2 ABCG1 AKR1C4 OSBPL1A ERLIN1 AKR1B15 FDPS IDI1 DKK3 HSD17B10 NFYC STARD3 NSDHL SEC14L2 CYB5R1 HSD11B2 HSD17B11 MSMO1 ASAH1 PRKAG2 CYB5R2 NFKB1 WNT4 ARV1 SC5D MBTPS2 HSD17B7 GFI1 IGFBP7 STARD4 MVK HSD17B12 ACOX2 SCP2 CYB5R3 ACAT2 ERLIN2 EBP FDXR SCAP AKR1C3 SNAI2
Column: 13578_2024_1194_MOESM1_ESM.xlsx-Table_S3-Decreased_TE_FC_2_AND_Steroid_biosynthetic_process_NOT_Cytochrome_P-450_Enzyme_System

Paper: PMC10795463
